Source: Rummagene, which extracts columns of genes from supplementary tables. Genes are given as human symbols even where the study used another organism, and not in the table's order.

Genes (24): ARF3, CSF3, CXCL2, DDX5, FCGRT, IL10, IL10RA, IL15, IL18, IL1B, IL1R2, IL2, IL4, IL6, LTBR, PPP2R5B, PRKCI, PTGS2, RPL19, SDHA, TMX4, TNF, TPRA1, TRIM13
Column: VMI2012-192926.nxml--Gene_symbol
Caption: the DFP-non-ex group from cattle in the bTB group increased from 5 to 8 (**Table 2**)  Genes that showed differential power (adj P ≤ 0.05) between cattle that were double antemortem test-false positive with no bTB-exposure history (DFP-non-ex) and cattle that were bTB infected (bTB), as determined by qPCR analysis. The differential expression level (Δlog⁡2⁡FC) of the bTB and DFP-non-ex groups of cattle (bTB minus DFP-non-ex) was determined using ANOVA analysisIL-10IL12-p40TNFαPTGS2CSF3CXCL2BOLA-DRAARF3

Genes (6): ARF3, CSF3, CXCL2, IL10, PTGS2, TNF
Column: VMI2012-192926.nxml--Gene

Genes (99): ABLIM1, ADGRV1, AK9, AOC3, ARF3, ATP6V1A, BCAM, BICRAL, BIRC3, BRI3, CASP8AP2, CCDC61, CCDC83, CCNB2, CCND2, CCR5, CD14, CD300E, CIMAP1B, CSF1, CSNK1G1, CTLA4, CUL1, CXCL10, CXCL2, CXCR4, CXCR5, DDX5, DRAP1, DSCAM, EFNB1, EIF4B, ELOA, EPHB1, F5, FOXO3, GCGR, GIMAP1, GZMH, H1-10, H3-3B, HERC1, HINT1, HNRNPDL, IGFBP2, IL11RA, IL4, IL5, IMP4, INPP5D, LACTB, LAMA2, LHCGR, LSP1, LTBR, MAP2K7, MAP3K1, MAPK10, MAPK13, MCHR1, MMP13, MPL, MRPL41, MSR1, NAV3, NOTCH2, NRP1, OTUD5, PABPC1, PARP10, PDGFA, PDGFB, PLAT, POLR2G, POMT1, PPP2R1A, PPP2R5B, PRKCI, PSMD7, PTGS2, PTPN6, PTPRCAP, RNF149, RPL18A, RPL19, RPLP1, RPS3A, SLC6A1, SMARCAL1, SPARC, SVEP1, TIMP1, TMX4, TRIM13, TRIP12, VWA5B1, WDFY4, WEE1, ZDHHC14
Column: 192926.f1.xls-Add_file_1-Gene_symbol
Caption: Supplementary Table S1: Genes from microarray analysis that showed statistically significant (p ≤ 0.01) differential expression in one or more of the single test-false positive (SFP), double test-false positive (DFP) and bTB infected (bTB) groups of cattle after a 4 hour stimulation of whole blood with tuberculin.Differential expression is shown here as log fold change. Supplementary Table S2: Genes from microarray analysis that showed statistically significant (p ≤ 0.01) differential power between the single test-false positive (SFP), double test-false positive (DFP) and bTB infected (bTB) groups of cattle after a 4 hour stimulation of whole blood with tuberculin. Differential expression in log fold change was computed between the bTB and the DFP groups (bTB versus DFP), the bTB and the SFP groups (bTB versus SFP), and the DFP and the SFP groups (DFP versus SFP)  Click here for additional data file

Genes (44): ADGRV1, AK9, AP1S2, ARF3, ARMC3, ATF1, ATP6V0D1, BCAM, BICRAL, CASP8AP2, CCR5, CUL1, DDX5, DFFA, DICER1, EFNB1, FCGRT, FLT3, GCGR, GFRA2, GZMH, H3-3B, HERC1, IGFBP2, MAP3K4, MDM2, MRPL41, NOTCH2, NUP210L, PCSK6, PKHD1, POLR2G, PPP2R5B, PRKCI, PTGS2, PTN, PTPRCAP, RPL19, RXRB, SAP18, SPARC, TMX4, TRIM13, WAS
Column: 192926.f2.xls-Sheet1-Gene_Symbol
Caption: Click here for additional data file

Paper: PMC3373196
